Paper: PMC6474783
Gene lists read by software from the paper's tables and supplementary files (Rummagene). Names were converted to human gene symbols, whatever the organism studied; row order is not kept.

Column: v1.xml-Table_4-Gene
Genes (8): CLDN11, ETNPPL, KLK3, MRPS31, SENP6, ZNF526, PIAS3, IRX4
